Source: Rummagene, which extracts columns of genes from supplementary tables. Genes are given as human symbols even where the study used another organism, and not in the table's order.

Genes (5): C2, C5, C6, C3, C4A
Column: CIN2022-2825530.nxml--Clustering
Caption: greatly reduce the running time, and have better performance. Clustering accuracy as shown in **Table 3**  Clustering accuracyC1C2C3C4C5C6

Paper: PMC9300341
